Gene lists read by software from the paper's tables and supplementary files (Rummagene). Names were converted to human gene symbols, whatever the organism studied; row order is not kept.

Genes (66): AACS, ABL2, AP1M2, AP2A2, AP2M1, APBA2, AQP8, BMP2K, BMP8A, CASK, DLK1, DTX2, DTX3, EPN1, EXOC6, EXT2, EXTL3, FZD10, FZD2, FZD6, GNAZ, GPC5, IFT54, INSRR, KCNN3, KDM1B, KIF7, KIFC3, KRIT1, MAB21L1, MARK2, MCHR2, MTA3, MUC17, MYCBP2, NDST1, NEURL2, NPR1, PIK3R2, PORCN, PPP1CB, PTPRB, RASA2, RASAL2, RCOR1, RHBDL3, RPE, SALL4, SEL1L, SET, SOS2, SSTR2, STK24, TMED2, TMOD1, TRIM44, TUT7, UBR5, UGDH, WNT2B, WNT3, WNT5B, WNT7B, WNT9A, WNT9B, YWHAB
Column: pone.0019240.s001.xls-List_of_signolog_proteins-Unnamed_12; pone.0019240.s002.xls-list_and_properties-List_of_signalog_proteins_and_their_drug_target_relevance
Caption: For the complete list of the predicted signalog proteins and their pathway annotations, see **Table S1**  Predicted signaling pathway member proteins (signalogs). Protein names, species-specific identifiers, UniProt identifiers, and pathway annotations for all signalog proteins in the three investigated species.(XLS)  Click here for additional data file

Paper: PMC3086880
